Gene lists read by software from the paper's tables and supplementary files (Rummagene). Names were converted to human gene symbols, whatever the organism studied; row order is not kept.

Genes (521): ABCC3, ABO, ACOT12, ACSL6, ACTL6B, ACTN2, ADAM19, ADAM23, ADAMTS18, ADAMTS2, ADAMTSL2, ADAP2, ADCY8, ADCYAP1R1, ADD2, ADGRA2, ADRB3, AEBP1, AJAP1, AKAP12, AKR1B1, AKT1S1, ALDH1A2, ALDH1L1, ALOX15, ALPL, ALX4, ANKLE1, ANKRD33, ANKRD45, AOX1, APC2, APCDD1, ARHGDIG, ARX, ATP10A, ATP8A2, ATP8B2, B3GAT1, B3GNT4, BARHL1, BCAT1, BDNF, BEND5, BMERB1, BMP2, BMPER, BNC1, BRSK2, BTG4, C22orf31, CA4, CABP7, CACNA1A, CACNA1G, CACNA1H, CACNB2, CALCA, CALY, CARD11, CATSPERT, CAV1, CBLN4, CBS, CCDC181, CCDC3, CCDC63, CCK, CCNA1, CCND2, CD200, CD40, CD70, CD8A, CDC14B, CDC42EP5, CDH13, CDH5, CDH6, CDH8, CDH9, CDKL2, CHAT, CHGA, CHL1, CHODL, CHRFAM7A, CHRNA4, CHST2, CIAO1, CIDEA, CILP2, CLDN1, CLDN2, CLDN5, CLDN9, CLIC3, CLIP4, CLXN, CNRIP1, CNTN2, CNTNAP2, CNTNAP3, COL15A1, COL19A1, COL1A1, COL2A1, COL4A1, COL5A1, COL6A2, COL7A1, CPLX2, CPNE9, CPT1B, CPXM1, CR1, CRABP1, CREB3L3, CRH, CRHR2, CRLF1, CRMP1, CSMD1, CXCL1, CYGB, CYP24A1, CYP26B1, CYP2E1, DAPK1, DCC, DGKI, DGKZ, DIO3, DKK3, DLK1, DMRT1, DMRT2, DMRT3, DOK1, DOK5, DPYSL4, DPYSL5, DRC2, DRD4, DRD5, DSC3, DYDC1, DZIP1, EDN3, EFEMP2, EGR2, ELAVL2, ELAVL3, EMILIN2, EMILIN3, EMX2, EPB41L2, EPHA5, EPHB1, EPHB6, EPHX3, ESX1, ETS1, EYA4, FAIM2, FAM163A, FAM20A, FAM78A, FAM89A, FBN2, FBXO39, FERMT1, FEZ1, FEZF2, FGF10, FGF2, FGF3, FGF5, FLI1, FLRT2, FOXA2, FOXD4L4, FOXE1, FOXF1, FOXG1, FOXQ1, FSD1, FZD10, GABBR2, GABRA1, GABRA4, GAD2, GAL3ST3, GALR1, GALR2, GAS6, GAS7, GATA4, GATA5, GCM2, GDF7, GDPD5, GFPT2, GJB2, GJD2, GNA15, GNAO1, GNAS, GNG4, GPR150, GPR25, GPR26, GPR6, GPR75, GRB7, GRIA3, GRM1, GRM6, GRP, GSC2, GSTM2, GSX2, H1-1, H2AC15, H3C3, HAND1, HBA1, HBA2, HDAC10, HHEX, HHIP, HOXA13, HOXB4, HOXB5, HOXD10, HOXD12, HS3ST2, HTATIP2, HTR2C, HTR7, ID4, IGF2, IGF2BP1, IGF2BP2, IL17RC, INSRR, IRAK3, IRF4, IRF8, ITGA4, ITGB1BP2, ITGB3, IZUMO2, JPH3, KCNA1, KCNA5, KCNA6, KCNC2, KCNC3, KCNH4, KCNH7, KCNIP1, KCNJ2, KCNK17, KCNK9, KCNQ1, KCNQ3, KCNT2, KCTD14, KIF1A, KIRREL1, KIT, KLHL3, KLK10, L3MBTL4, LDB2, LEP, LHCGR, LHX2, LHX3, LHX5, LIG4, LMAN1L, LMX1A, LPA, LRRC3B, LRRTM1, LRTM1, LY6H, LYN, LYPD5, MADCAM1, MAGI2, MAL, MEGF11, MEOX2, MICU3, MKX, MMP14, MMP2, MOS, MSC, MSI1, MT3, MUC5B, MYOCD, NDRG4, NDUFS4, NECAB2, NEFH, NELL1, NEUROD1, NEUROD2, NEUROG1, NEUROG3, NGB, NGF, NID2, NKX2-1, NKX6-2, NOS1, NOVA2, NPAS1, NPR2, NPR3, NPSR1, NPTX2, NPY2R, NR0B1, NR2E1, NRG1, NRIP2, NSG1, NT5E, ODAD2, OGDHL, OLFM2, OLIG3, OTOP1, OTP, P2RX5, PACSIN1, PAK5, PALM2AKAP2, PAX5, PCDHB2, PCDHB5, PCDHGB4, PDE8B, PDGFD, PDPN, PDX1, PENK, PEX5L, PGAP4, PGF, PHACTR3, PHLDA3, PHOX2A, PHYHIPL, PKDREJ, PLA2G3, PLA2G7, PLAU, PLPP7, PODN, POU3F1, POU4F2, PPARG, PPP1R16B, PPP1R1B, PRAC1, PRDM12, PRDM14, PREX2, PRKAR1B, PRKCB, PROK2, PROX1, PRR3, PSD, PTF1A, PTPRR, PUM2, PXDC1, QRFPR, RAB11FIP4, RAB31, RAB32, RAG1, RANBP1, RASGRF1, RASGRF2, RASGRP2, RASL12, RASSF2, RBP4, RBPJL, RCSD1, RELN, REM1, RGN, RPRM, RRAGD, RSPO2, RUNX3, RUSC2, RYR1, RYR2, SALL1, SCG3, SCN3B, SCRT2, SCTR, SEMA3B, SERGEF, SERPINB9, SFRP1, SFRP2, SFRP4, SFRP5, SHC3, SHD, SIRPA, SLC12A5, SLC16A12, SLC16A7, SLC18A2, SLC18A3, SLC25A18, SLC32A1, SLC34A2, SLC5A1, SLC60A1, SLC6A1, SLC6A15, SLC6A2, SLC6A3, SLC6A7, SLC8A3, SMAD2, SMOC1, SMPD3, SNAP25, SNAP91, SNCB, SNRPN, SNTG1, SOCS1, SOCS3, SOX17, SOX7, SPATA18, SPIB, SPIN2A, SPON1, SPSB4, SRD5A2, SRPX, SST, SSTR1, SSTR4, ST8SIA1, ST8SIA4, ST8SIA5, STAC, STAC2, STK33, SULT4A1, SV2B, SYN2, SYNDIG1, SYT5, SYT6, TACR3, TAFA4, TAGLN3, TBX21, TCF15, TCIM, THBS4, THRSP, TIGIT, TLX3, TMEFF2, TMEM176A, TMEM204, TMEM59L, TMPRSS11B, TNFRSF10C, TNFRSF8, TNNI3, TOX2, TP53TG3, TRAPPC12, TRHDE, TRIM38, TRIM74, TRPA1, TSPAN2, TTYH1, UCP1, UNC80, VCAN, VGLL2, VNN1, VNN2, VSNL1, VSTM4, VSX1, VSX2, VWC2, WDR83, WNT3, WNT3A, WNT7A, WT1, ZFP41, ZFP42, ZNF215, ZNF660
Column: 40064_2016_2235_MOESM1_ESM.xlsx-Table_S4-SYMBOL

Genes (1065): ABCC3, ABCG2, ABO, ACADL, ACOT12, ACSL6, ACSS1, ACTC1, ACTL6B, ACTN2, ACVRL1, ADAM12, ADAM19, ADAM23, ADAMTS1, ADAMTS18, ADAMTS2, ADAMTSL2, ADAP2, ADCY8, ADCYAP1, ADCYAP1R1, ADD2, ADGRA2, ADGRD1, ADORA2A, ADRA1A, ADRA2B, ADRB1, ADRB3, AEBP1, AIRE, AJAP1, AKAP12, AKR1B1, AKT1S1, ALDH1A2, ALDH1L1, ALDH5A1, ALKAL1, ALOX15, ALPL, ALX4, AMN, ANGPTL2, ANGPTL5, ANKLE1, ANKRD33, ANKRD45, ANTKMT, AOX1, APC2, APCDD1, APOBEC3C, AQP5, ARFRP1, ARHGDIG, ARHGEF25, ARHGEF7, ARX, ASCL2, ASPHD1, ASRGL1, ASTN1, ATP10A, ATP8A2, ATP8B2, ATXN10, B3GAT1, B3GNT4, B3GNT5, BAIAP3, BARHL1, BARHL2, BCAT1, BDNF, BEND5, BHLHE22, BLOC1S1, BLOC1S4, BMERB1, BMP2, BMP6, BMPER, BNC1, BRSK2, BTG4, C1QL1, C1orf87, C22orf31, CA4, CABP7, CACNA1A, CACNA1G, CACNA1H, CACNB2, CACNG3, CACNG6, CADM3, CADPS, CALCA, CALY, CARD11, CARTPT, CATSPERT, CAV1, CAVIN3, CBLN4, CBS, CCDC177, CCDC178, CCDC181, CCDC197, CCDC3, CCDC54, CCDC63, CCK, CCL7, CCN2, CCNA1, CCND1, CCND2, CD200, CD248, CD38, CD40, CD70, CD8A, CD8B, CD9, CDC14B, CDC42EP5, CDH12, CDH13, CDH22, CDH5, CDH6, CDH8, CDH9, CDHR1, CDKL2, CDKN2A, CDO1, CFAP100, CFAP107, CFD, CFLAR, CH25H, CHAT, CHGA, CHGB, CHL1, CHODL, CHRD, CHRDL2, CHRFAM7A, CHRM2, CHRNA4, CHRNB1, CHRNB4, CHST1, CHST2, CIAO1, CIDEA, CILP2, CKB, CLDN1, CLDN9, CLIC3, CLIC6, CLIP4, CLXN, CMTM5, CNRIP1, CNTN2, CNTNAP2, CNTNAP3, COL11A2, COL12A1, COL15A1, COL19A1, COL1A1, COL23A1, COL2A1, COL4A1, COL5A1, COL5A3, COL6A2, COL7A1, COL9A3, COMP, CPLX2, CPNE6, CPNE9, CPT1B, CPT1C, CPXM1, CPXM2, CR1, CRABP1, CREB3L3, CREG2, CRH, CRHR2, CRISP2, CRLF1, CRMP1, CSMD1, CSMD2, CSRNP1, CXCL1, CXCL14, CXCL2, CXCL5, CYB5R2, CYGB, CYP24A1, CYP26B1, CYP2E1, CYP7B1, CYTL1, DAPK1, DAPP1, DCANP1, DCC, DDR2, DDX4, DGKG, DGKI, DGKZ, DIO3, DIPK1B, DIRAS1, DKK2, DKK3, DLK1, DLX5, DMP1, DMRT1, DMRT2, DMRT3, DNAH9, DNASE1L2, DNM3, DOK1, DOK5, DPYSL4, DPYSL5, DRAXIN, DRC2, DRD1, DRD2, DRD4, DRD5, DSC3, DSCAML1, DYDC1, DYNC1I1, DZIP1, EBF1, EBF3, ECRG4, EDN3, EDNRB, EFEMP1, EFEMP2, EGFL6, EGFR, EGR2, EHD2, ELAVL2, ELAVL3, ELMO1, EMILIN2, EMILIN3, EMX2, EN1, EOMES, EPB41L2, EPHA10, EPHA4, EPHA5, EPHB1, EPHB6, EPHX3, EPO, ESX1, ESYT3, ETNK2, ETS1, EVX1, EYA4, FABP5, FAIM2, FAM163A, FAM193A, FAM20A, FAM43B, FAM78A, FAM89A, FBLN2, FBN2, FBXO2, FBXO39, FERD3L, FERMT1, FEZ1, FEZF2, FGF10, FGF19, FGF2, FGF3, FGF4, FGF5, FKBP1B, FLI1, FLNC, FLRT2, FLT4, FOXA2, FOXA3, FOXD3, FOXD4L4, FOXE1, FOXE3, FOXF1, FOXF2, FOXG1, FOXJ1, FOXL2, FOXQ1, FRMPD4, FSD1, FST, FSTL1, FUOM, FUT1, FUT9, FZD10, FZD2, FZD9, GABBR2, GABRA1, GABRA2, GABRA3, GABRA4, GABRB1, GABRB2, GAD2, GAL3ST3, GALNT17, GALR1, GALR2, GAMT, GAP43, GAS6, GAS7, GATA4, GATA5, GATAD2B, GBX2, GCM2, GDA, GDF10, GDF7, GDPD5, GFI1, GFPT2, GGT5, GHSR, GIPC2, GJB2, GJD2, GLP1R, GNA15, GNAO1, GNAS, GNG4, GPR150, GPR153, GPR25, GPR26, GPR27, GPR6, GPR75, GPR83, GPRASP1, GPT, GPX7, GRB7, GRIA1, GRIA3, GRID2, GRIK1, GRIN1, GRIN2A, GRIN3A, GRM1, GRM3, GRM6, GRP, GSC2, GSDME, GSPT2, GSTM2, GSTP1, GSX1, GSX2, GTSF1L, GUCY2D, H1-1, H2AC15, H3C3, H3C4, HAAO, HAND1, HAND2, HAPLN3, HAPLN4, HBA1, HBA2, HBQ1, HCK, HCN4, HCRTR2, HDAC10, HES6, HHEX, HHIP, HJV, HLA-B, HLA-G, HLF, HNF1B, HOXA1, HOXA13, HOXA9, HOXB2, HOXB4, HOXB5, HOXD10, HOXD12, HOXD13, HOXD9, HPSE2, HR, HRH3, HS3ST2, HS3ST3A1, HSD11B1, HSPA12B, HSPA2, HTATIP2, HTR1B, HTR2C, HTR4, HTR7, HTRA1, HTRA3, ID4, IGF1, IGF2, IGF2BP1, IGF2BP2, IGFBP3, IGFBP7, IL12RB2, IL17RC, IL4I1, INA, INSM2, INSRR, IRAK3, IRF4, IRF8, ISL1, ITGA1, ITGA11, ITGA4, ITGA8, ITGA9, ITGB3, ITIH4, ITM2A, IZUMO2, JAML, JPH3, JPH4, KCNA1, KCNA3, KCNA5, KCNA6, KCNA7, KCNB2, KCNC1, KCNC2, KCNC3, KCNH4, KCNH7, KCNH8, KCNIP1, KCNJ10, KCNJ2, KCNJ9, KCNK10, KCNK12, KCNK13, KCNK17, KCNK3, KCNK9, KCNN3, KCNQ1, KCNQ2, KCNQ3, KCNS2, KCNT2, KCTD14, KHDRBS2, KIF17, KIF1A, KIFC3, KIRREL1, KIRREL2, KIT, KL, KLF14, KLHL1, KLHL3, KLK10, KLK13, KLK7, KMT2C, L3MBTL4, LAMA1, LAMA2, LAMP5, LCN15, LCP1, LDB2, LEP, LGR5, LHCGR, LHX1, LHX2, LHX3, LHX5, LHX9, LIFR, LIG4, LIMS2, LIN28A, LMAN1L, LMOD1, LMX1A, LPA, LPL, LRFN5, LRP2, LRRC3, LRRC3B, LRRTM1, LRTM1, LSAMP, LTK, LY6H, LY6K, LYN, LYPD5, MACROH2A1, MADCAM1, MAGI2, MAL, MANEAL, MAPK12, MAPRE3, MATN2, ME1, MEGF10, MEGF11, MEOX2, MGAT3, MICAL1, MICU3, MIXL1, MKX, MME, MMP14, MMP2, MMP25, MOS, MOV10L1, MRC2, MRPL28, MSC, MSI1, MSX1, MT3, MTNR1A, MUC5B, MYH11, MYL9, MYOCD, MYOD1, NAALAD2, NCAM2, NDN, NDRG2, NDRG4, NDUFS2, NDUFS4, NECAB2, NEFH, NEFL, NELL1, NES, NEUROD1, NEUROD2, NEUROG1, NEUROG3, NGB, NGF, NID2, NKX2-1, NKX2-5, NKX6-2, NLRP6, NMBR, NMNAT2, NOL4, NOS1, NOVA2, NPAS1, NPAS4, NPBWR1, NPFFR2, NPL, NPPB, NPR2, NPR3, NPSR1, NPTX1, NPTX2, NPY2R, NPY5R, NR0B1, NR2E1, NRG1, NRIP2, NSG1, NT5E, NTRK3, NTSR1, OCA2, ODAD2, OGDHL, OLFM2, OLIG2, OLIG3, ONECUT2, OSBPL3, OSR1, OTOP1, OTP, P2RX5, P2RY6, P4HA3, PACSIN1, PAK5, PALM, PALM2AKAP2, PAQR9, PARP12, PAX5, PCDH11Y, PCDH7, PCDH8, PCDHB1, PCDHB10, PCDHB12, PCDHB15, PCDHB2, PCDHB5, PCDHGB4, PCOLCE2, PCSK1, PDE10A, PDE1C, PDE4B, PDE4C, PDE4DIP, PDE8B, PDGFD, PDGFRA, PDGFRB, PDLIM4, PDPN, PDX1, PEG10, PENK, PEX5L, PFKP, PGAP4, PGF, PGM5, PHACTR3, PHLDA3, PHOX2A, PHYHIP, PHYHIPL, PKDREJ, PKP1, PLA2G3, PLA2G7, PLAAT1, PLAU, PLD5, PLPP7, PLPPR4, PNPLA2, PNPLA5, PODN, POMC, POPDC1, POU3F1, POU3F3, POU4F2, POU4F3, PPARA, PPARG, PPDPF, PPP1R14C, PPP1R16B, PPP1R1B, PRAC1, PRAP1, PRDM12, PRDM14, PRDM16, PRDM5, PREX2, PRG2, PRICKLE2, PRKAR1B, PRKCB, PRKX, PRLHR, PRLR, PRMT8, PROK2, PROX1, PRPH, PRR3, PRRX1, PRRX2, PRSS41, PRSS50, PSAT1, PSD, PTF1A, PTGDR, PTGIS, PTGS1, PTGS2, PTN, PTPN6, PTPRN, PTPRN2, PTPRO, PTPRR, PUM2, PXDC1, QRFPR, RAB11FIP4, RAB22A, RAB31, RAB32, RAB34, RAB37, RAB40B, RAG1, RANBP1, RASGRF1, RASGRF2, RASGRP2, RASL10A, RASL12, RASSF2, RASSF5, RAX, RBM24, RBP4, RBPJL, RCSD1, RELN, REM1, RFX4, RGN, RGPD5, RGS17, RGS4, RGS7, RHOJ, RIC3, RIN2, RNH1, ROR2, RPL31, RPRM, RPS6KA3, RRAD, RRAGD, RSPO1, RSPO2, RUNX1T1, RUNX3, RUSC2, RXFP3, RYR1, RYR2, SALL1, SALL3, SCARF2, SCG3, SCG5, SCN3B, SCNN1B, SCRT2, SCTR, SCUBE3, SEC31B, SECTM1, SEMA3B, SERGEF, SERPINB9, SESN3, SFRP1, SFRP2, SFRP4, SFRP5, SH3GL2, SHANK2, SHC3, SHD, SHKBP1, SIM1, SIM2, SIRPA, SIRT6, SIX6, SLC10A4, SLC12A5, SLC13A5, SLC16A10, SLC16A12, SLC16A7, SLC17A6, SLC18A2, SLC18A3, SLC19A3, SLC1A3, SLC22A16, SLC25A18, SLC26A5, SLC2A14, SLC32A1, SLC34A2, SLC35F3, SLC35G2, SLC38A4, SLC4A11, SLC5A1, SLC5A7, SLC60A1, SLC67A1, SLC6A1, SLC6A13, SLC6A15, SLC6A2, SLC6A20, SLC6A3, SLC6A5, SLC6A7, SLC7A3, SLC8A3, SLC9A3, SLCO4A1, SLIT2, SLIT3, SLITRK2, SLITRK4, SMAD2, SMARCA1, SMOC1, SMPD3, SNAP25, SNAP91, SNCA, SNCAIP, SNCB, SNRPN, SNTG1, SOAT2, SOCS1, SOCS3, SORCS3, SOX1, SOX17, SOX3, SOX7, SOX8, SPAG6, SPATA18, SPATA20, SPATS1, SPDYA, SPIB, SPIN2A, SPOCK2, SPON1, SPSB4, SRD5A2, SREBF1, SRPX, SSNA1, SST, SSTR1, SSTR4, ST6GAL2, ST6GALNAC3, ST8SIA1, ST8SIA2, ST8SIA5, STAC, STAC2, STAP1, STK33, SULT4A1, SV2B, SYCP1, SYN2, SYNDIG1, SYNE1, SYNGR3, SYT2, SYT4, SYT5, SYT6, TACC1, TACR1, TACR3, TAFA4, TAL1, TAMALIN, TBX21, TBX5, TBXT, TCERG1L, TCF15, TCF4, TCIM, TERT, TESC, TF, TGFB2, THBS2, THBS4, THOC6, THRSP, TIGIT, TLX2, TLX3, TM6SF1, TMEFF2, TMEM130, TMEM176A, TMEM204, TMEM35A, TMEM59L, TMPRSS11B, TNFRSF10C, TNFRSF10D, TNFRSF8, TNNI3, TOX2, TP53TG3, TRAPPC12, TRHDE, TRIM29, TRIM36, TRIM38, TRIM74, TRIM9, TRMT112, TRPA1, TRPC1, TRPC4, TRPC5, TSPAN2, TTLL3, TTYH1, TUBB2B, TUBB6, TWIST1, UCK1, UCN, UCP1, UGT3A1, UNC5C, UNC80, USH1C, UTF1, VASH1, VAX1, VAX2, VCAN, VENTX, VGF, VGLL2, VIM, VNN1, VNN2, VSNL1, VSTM4, VSX1, VSX2, VWC2, WDR83, WFIKKN2, WNK3, WNT10A, WNT2, WNT3, WNT3A, WNT6, WNT7A, WNT9B, WRAP73, WRN, WT1, XKR6, XYLT1, ZBTB8A, ZEB2, ZFP41, ZFP42, ZIC1, ZKSCAN7, ZNF132, ZNF154, ZNF177, ZNF215, ZNF22, ZNF23, ZNF285, ZNF3, ZNF300, ZNF385D, ZNF454, ZNF502, ZNF540, ZNF560, ZNF593, ZNF660, ZSCAN1, ZSCAN12
Column: 40064_2016_2235_MOESM1_ESM.xlsx-Table_S5-Bediaga_et_al

Genes (62): ADCYAP1, ASCL2, ATP10A, BDNF, BMP2, CALCA, CCNA1, CCND2, CD9, CDH13, CHGA, COL1A1, DLK1, EPHB1, EPO, EYA4, FGF2, FLI1, FZD9, GALR1, GAS7, GFI1, GSTM2, HOXA9, HS3ST2, HTR1B, IGF2, IGFBP7, IRAK3, ISL1, KIT, KLK10, MME, MMP2, MOS, MYOD1, NEFL, NGF, NTSR1, ONECUT2, PDGFRA, PDGFRB, PDX1, PENK, PLAU, POMC, PROK2, PRSS50, PTGS2, RUNX1T1, SFRP1, SOX1, SOX17, TAL1, TCF4, TGFB2, TMEFF2, TNFRSF10D, VCAN, VIM, WT1, ZNF215
Column: 40064_2016_2235_MOESM1_ESM.xlsx-Table_S5-Conwey_et_al

Genes (64): ADCYAP1, ADRB3, AKR1B1, B3GNT5, CD38, CFD, CHST2, COL23A1, CXCL2, DNM3, DSC3, ELMO1, EMILIN2, EN1, EOMES, ETS1, FAM43B, FLRT2, FOXL2, FZD10, GABRB2, GALR2, GDF7, GFI1, GSDME, HAND2, HCRTR2, IRAK3, ITGA11, KCNK9, LAMA1, MEOX2, MME, NID2, NR2E1, PAQR9, PDGFRA, PROX1, PTGS2, RASGRF2, RAX, RCSD1, RELN, RFX4, RGS7, RSPO2, RUNX3, SCG3, SFRP1, SFRP2, SFRP5, SIX6, SLC35G2, SLC6A2, SPSB4, SRD5A2, ST6GAL2, TBXT, TLX3, TRHDE, TRIM9, VGLL2, VIM, WNT2
Column: 40064_2016_2235_MOESM1_ESM.xlsx-Table_S5-Steffanson_et_al

Paper: PMC4870487 (part 2 of 2)
